Paper: PMC12749967
Gene lists read by software from the paper's tables and supplementary files (Rummagene). Names were converted to human gene symbols, whatever the organism studied; row order is not kept.

Column: 41467_2025_66590_MOESM8_ESM.xlsx-Feuil1-Supplementary_Table_4_Bulk_RNA-seq_DGE_top_100_most_significantly_enriched_genes_by_FDR
Genes (409): ABCA12, ABRACL, ACKR2, ACTR3B, ADAMTS1, ADPRM, AFF2, AKR1B10, ALB, AMBP, AMZ1, ANGPTL1, ANKS4B, ANLN, ANPEP, ANXA1, APLP1, ARHGAP11A, ARHGAP11B, ARHGDIG, ARHGEF39, ARRDC3, ASF1B, ASPM, ATF3, ATP5MG, ATP5MK, ATP8A2, AURKB, BAG2, BBS9, BCL2, BCO1, BDNF, BIRC5, BLACAT1, BMAL2, BMPR2, BRINP2, BTG2, BUB1, C1QTNF7, C5orf34, CABP7, CACHD1, CASP14, CATSPERT, CBX2, CCL3, CCN1, CCN2, CCN3, CCNB2, CCNE1, CCNYL1, CCSER2, CD69, CDC20, CDC6, CDC7, CDCA2, CDCA3, CDCA5, CDCA7, CDKL3, CDKN3, CDSN, CELF4, CELSR2, CENPA, CENPF, CENPI, CENPK, CENPN, CENPO, CENPS-CORT, CENPU, CFAP161, CFAP45, CHD5, CHEK1, CHGA, CHN2, CHURC1-FNTB, CISH, CIT, CITED2, CKAP2L, CLCA2, CLEC3B, CLSPN, COL11A2, COL14A1, COL2A1, COL3A1, COPZ2, CORO1C, COX7A1, COXFA4, CRISPLD1, CRYM, CSNK1G3, CSRNP1, CSTA, CXCL2, CXCL3, CXCR4, DCN, DDIT4, DEFB1, DEPDC1, DEPDC1B, DEPP1, DKK1, DLGAP5, DLK1, DNA2, DONSON, DPT, DTL, DUSP1, E2F1, E2F2, E2F8, EDN1, EGR1, EGR2, EIF4EBP1, ELAVL2, ELOVL2, ELOVL4, EMP1, EPO, EPS15, ERCC6L, EREG, ESPL1, EXO1, EZH2, F3, FAIM2, FAM111B, FAM228B, FBXO5, FGD3, FGD4, FGF10, FHL1, FOLR2, FOS, FOSB, FOXI1, FOXM1, FREM2, FUNDC2, GADD45B, GATA4, GEM, GEN1, GGCT, GINM1, GINS1, GJB5, GLDC, GLYATL2, GNG4, GNPNAT1, GPC3, GPR183, GREB1, GRIK1, GRIK3, GRIP1, GSDMC, GTSE1, HASPIN, HBEGF, HDAC11, HEPACAM2, HJURP, HMCN2, HMGCS1, HMMR, HSPB2, HYCC1, IGF1R, IGFBP6, IGSF1, IL6, INSYN1, IQGAP3, ITGB6, JUNB, KIF11, KIF14, KIF15, KIF18B, KIF20A, KIF23, KIF2C, KIF4A, KIFC1, KLF4, KLF6, KLHDC1, KNL1, KPNA2, KPNA5, KRT16, KRT81, LCLAT1, LCN6, LGALS3, LHX2, LIN28A, LMNB1, LPAR1, LPAR3, LRR1, LYPD5, MAP3K7CL, MCL1, MCM2, MCM8, MEAK7, MELK, MKI67, MLF1, MMP19, MPHOSPH6, MRPL33, MRPS30, MT1M, MT1X, MTHFD2, MUC2, MUC6, MYBL2, MYCN, MYO3A, MYORG, NANOS1, NCAPG, NCAPH, NDC80, NEIL3, NEK2, NKAIN1, NPY1R, NPY5R, NR4A1, NR4A3, NRG3, NRXN1, NSD2, NTNG1, NUF2, NUP210, NUP62, NUSAP1, PADI2, PADI3, PALS2, PBK, PBLD, PCLAF, PCNA, PCP4L1, PCSK2, PDE10A, PDK4, PDLIM3, PEG3, PER1, PGR, PIMREG, PKIG, PKMYT1, PLAC9, PLIN5, PLK1, PLPP5, PNRC1, POF1B, POGLUT3, POLQ, POTEC, PPFIA3, PPP1R14C, PPP4R4, PRAME, PRC1, PRDM5, PREX1, PRKAA1, PRODH, PSAT1, PSPH, PTGS2, RAB9A, RACGAP1, RAD51, RAD54L, RAET1E, RASD1, RBM20, RCAN1, RGCC, RGS1, RGS13, RGS2, RPA3, RPL17, RPL21, RPL24, RPL26, RPL27, RPL35A, RPL39, RPL9, RPS12, RPS13, RPS14, RPS15A, RPS17, RPS20, RPS25, RPS27A, RPS29, RPS3A, RRM2, RWDD1, S100A7, S100A8, S100A9, SACK1D, SBSN, SCGN, SCN1A, SGK1, SGK3, SGO1, SIK1, SKA1, SLC3A1, SLC9C1, SLPI, SMC1B, SMIM19, SMIM3, SNX3, SOCS5, SOX11, SPAG5, SPC25, SPRY1, ST8SIA5, STMN1, SUCLG2, SUSD3, SUV39H2, SYPL1, TACC3, TCEAL7, TDO2, TDRD12, TDRKH, TEDC2, TIMELESS, TMEM126B, TMEM45A, TMSB10, TMSB15A, TMT1A, TOMM7, TONSL, TOP2A, TPH1, TPST1, TPX2, TRH, TRIM25, TRIM67, TRIP13, TROAP, TRPM8, TSC22D3, TTK, TXNIP, TYMS, UBE2C, UBE2T, UBR5, UGP2, UHRF1, VASH2, VMA21, VMP1, WDR4, WWP1, ZBED6, ZBTB16, ZBTB8B, ZFAND5, ZFP36, ZFP36L2, ZNF367, ZNF483, ZWINT

Column: 41467_2025_66590_MOESM11_ESM.xlsx-Feuil1-Supplementary_table_7_Single-nuclei_RNA-seq_DGE_top_100_most_significantly_enriched_genes_by_FDR
Genes (1234): A2M, ABCA1, ABCA10, ABCA5, ABCB1, ABCC9, ABCG1, ABI3BP, ABL1, ABLIM1, ABLIM3, ACACB, ACP5, ACSL1, ACTA2, ACTB, ACTG1, ACTN1, ADAM12, ADAM19, ADAM22, ADAM32, ADAM33, ADAM9, ADAMTS1, ADAMTS12, ADAMTS14, ADAMTS16, ADAMTS18, ADAMTS6, ADAMTS9, ADAP2, ADARB2, ADCY1, ADGRA2, ADGRA3, ADGRE5, ADGRF5, ADGRL2, ADGRL3, ADGRL4, ADGRV1, ADRA1B, ADTRP, AEBP1, AFF1, AFF3, AFP, AGAP1, AGBL4, AGPAT4, AGR2, AHNAK, AHR, AK5, AKAP13, AKAP9, ALB, ALDH7A1, ALOX5, ALPK3, AMPD1, AMZ1, ANGPT2, ANK2, ANK3, ANKRD11, ANKRD12, ANKRD28, ANKRD30A, ANKRD30B, ANKRD36, ANKRD36C, ANKRD49, ANKRD50, ANKS1B, ANTXR1, ANTXR2, ANXA1, AOAH, AP3S1, APBB2, APOC1, APOE, APOLD1, AQP1, ARGLU1, ARHGAP10, ARHGAP15, ARHGAP24, ARHGAP25, ARHGAP26, ARHGAP28, ARHGAP42, ARHGAP6, ARHGEF10L, ARHGEF17, ARHGEF3, ARHGEF38, ARHGEF7, ARID1B, ARID5B, ARL4A, ARMC2, ARRB1, ASIC2, ASPN, ASTN2, ASXL1, ATF3, ATG12, ATP11B, ATP13A3, ATP1A1, ATP1B3, ATP2B4, ATP6V0D2, ATP8A1, ATP8A2, ATP9B, ATRNL1, ATXN1, AUTS2, AVIL, AZI2, AZIN2, B3GALT5, BACE2, BASP1, BCAR1, BCAS1, BCAS3, BCAT1, BCL2, BCL2L11, BEX1, BGN, BHLHE40, BICC1, BICD1, BLK, BMP2K, BMP6, BNC2, BOD1L1, BRD2, BRINP3, BTG1, BTG2, C1QA, C1QB, C1orf21, C2orf72, C3orf70, C5AR1, C6orf141, C6orf62, C8orf34, CACHD1, CACNA1C, CACNA1D, CADM2, CADPS2, CALD1, CAMK1D, CAPN2, CAPN8, CARD8, CARMIL1, CAVIN2, CBLB, CCDC102B, CCDC144A, CCDC6, CCDC88A, CCN1, CCN2, CCND1, CCND3, CCSER1, CD109, CD163, CD34, CD36, CD38, CD44, CD53, CD55, CD59, CD69, CD83, CD96, CDC14A, CDC42BPA, CDH11, CDH12, CDH6, CDH8, CDHR3, CDK6, CEBPD, CELF2, CEMIP2, CEP128, CFI, CFLAR, CGAS, CHI3L1, CHIT1, CHKA, CHST11, CHST15, CHST8, CHSY1, CHSY3, CIITA, CLEC12A, CLINT1, CLIP2, CLIP4, CLMN, CLSTN2, CMIP, CNKSR3, CNN3, CNOT6L, CNTLN, CNTN4, CNTN6, CNTNAP3B, COBLL1, COG5, COL10A1, COL11A1, COL18A1, COL19A1, COL1A1, COL1A2, COL23A1, COL27A1, COL3A1, COL4A1, COL4A5, COL5A1, COL5A2, COL5A3, COL6A2, COL6A3, COL6A6, COL8A1, COLEC12, COX6C, CPA6, CPB1, CPEB2, CPM, CPNE5, CREB3L2, CREB5, CRIM1, CRISPLD1, CRISPLD2, CRYBG1, CSGALNACT1, CSMD1, CSMD3, CSRNP1, CSRP1, CST1, CST3, CTHRC1, CTSB, CTSC, CTSK, CTSS, CXCL14, CXCL9, CXCR4, CYP1B1, CYP2A6, CYP4Z1, CYP7B1, CYTIP, DACH1, DCC, DCLK1, DCLK2, DCN, DDIT4, DDX5, DENND2A, DGKI, DIAPH2, DIO2, DIP2C, DISC1, DLC1, DMD, DMXL2, DNAAF9, DNAH14, DOCK10, DOCK8, DOCK9, DOK6, DPP4, DPYSL3, DSEL, DST, DUSP1, DYNC1I1, DYNLT2B, EBF1, EBF2, EBF3, EDIL3, EDNRA, EEF1A1, EGFL7, EGFR, EGR1, EIF2AK3, EIF2AK4, ELL2, ELMO1, ELOVL2, ELP2, EMB, EMILIN2, EMP1, ENAH, ENG, ENTREP1, EP300, EPAS1, EPHA4, EPHA6, EPS8, ERAP2, ERBB4, ERG, ERN1, ERRFI1, ESR1, ESYT2, ETS1, ETS2, EVA1C, EXOC3L2, EXOC4, EYA1, EZR, F13A1, F3, FAM107B, FAM168A, FAM20C, FAM241A, FAM43A, FAP, FAR1, FAR2, FARP1, FBLN7, FBN1, FBXL7, FBXO31, FBXW7, FGD3, FGD4, FGD6, FGF10, FGF13, FGF14, FGF7, FGFR1, FGFR2, FHOD3, FILIP1L, FKBP5, FLRT2, FMN1, FMNL3, FN1, FNBP1L, FNDC1, FNDC3B, FNIP2, FOS, FOSB, FOSL2, FOXN3, FOXO1, FOXO3, FOXP1, FOXP2, FRMD4A, FRY, FSIP1, FSTL4, FTH1, FTL, FUT8, FYB1, FYN, FZD7, GAB1, GABPB2, GABRB3, GALNT2, GAS1, GAS2, GASK1A, GBP1, GBP5, GCC2, GEM, GFOD1, GFOD2, GFPT1, GFRA1, GGT5, GIMAP7, GJA1, GJC1, GLI2, GLI3, GLIS1, GLIS3, GLO1, GLS, GLUL, GLYATL2, GNA12, GNA13, GNA14, GNB4, GNG7, GNGT1, GOLGA4, GOLGB1, GPC4, GPC6, GPHN, GPM6A, GPNMB, GPR15, GPR183, GPR65, GRAMD2B, GREB1, GREB1L, GREM1, GRIA1, GRIA2, GRIA4, GRIN2A, GRM7, GRPR, GSN, GUCY1A1, GUCY1A2, GUCY1B1, GULP1, GXYLT2, H1-10, H2AC6, HDAC9, HERPUD1, HGF, HIF1A, HIF3A, HIP1, HIPK2, HIPK3, HLA-DQB1, HMCES, HMCN1, HMGCS2, HOXB3, HOXD3, HPSE2, HS2ST1, HS3ST2, HS3ST5, HS6ST3, HSP90B1, HSPA1A, HSPA1B, HSPG2, HTRA4, HUWE1, HYPK, ID1, ID4, IER2, IFI16, IFI44, IFI44L, IFNAR2, IFT57, IGF1, IGF1R, IGFBP4, IGFBP7, IGSF1, IGSF6, IKZF1, IKZF3, IL15, IL33, IL6ST, IL7R, IMMP2L, INPP5D, INSR, INSYN2B, IQCJ-SCHIP1, IQCN, IQGAP2, IQSEC1, IRAK3, IRF1, IRF8, ITGA1, ITGA11, ITGA4, ITGAE, ITGAX, ITGB1, ITGB8, ITGBL1, ITK, ITPKB, ITPR1, ITPR2, ITPRID2, ITPRIP, JADE3, JAG1, JARID2, JCHAIN, JUN, JUND, JUP, KANK2, KANSL1, KAT6A, KAZN, KCND2, KCNE3, KCNE4, KCNJ3, KCNMA1, KCNQ1, KCNQ5, KDM5A, KDR, KIAA1217, KIF1B, KIF26B, KLF12, KLF2, KLF4, KLF6, KLF7, KLF9, KLHL13, KLHL2, KLHL29, KLHL6, KMT2A, L3MBTL4, LAMA2, LAMA3, LAMA4, LAMB1, LAPTM5, LARGE1, LCORL, LDB2, LDLRAD3, LDLRAD4, LEF1, LGR4, LIFR, LIMA1, LIMCH1, LIMK2, LITAF, LMCD1, LMNA, LMO3, LMO7, LMOD1, LONRF1, LONRF2, LPAR6, LPL, LRCH1, LRFN5, LRIG1, LRMDA, LRP2, LRRC1, LRRC17, LRRC4C, LRRFIP1, LSAMP, LTBP1, LUC7L3, LUM, LUZP2, LYPD6B, LYVE1, LYZ, MACF1, MAGI1, MAGI2, MALRD1, MAMDC2, MAML2, MAN1A1, MAOA, MAOB, MAP1B, MAP3K8, MAP4K4, MAPT, MARCHF1, MARCKS, MAST4, MB21D2, MBNL1, MBNL2, MCC, MCL1, MCTP1, MDFIC, MED13L, MEF2C, MEI1, MEIS2, MERTK, METTL24, MGAT4A, MGAT5, MID1, MKI67, MKLN1, MLLT3, MMP11, MMP14, MMP16, MMP19, MPDZ, MPHOSPH8, MRC1, MRC2, MRPS6, MRTFA, MRTFB, MS4A1, MSI2, MSR1, MSRB3, MT-ATP6, MT-ATP8, MT-CO1, MT-CO2, MT-CO3, MT-CYB, MT-ND1, MT-ND2, MT-ND3, MT-ND4, MT-ND4L, MT-ND5, MT2A, MTSS1, MTUS1, MUC19, MUCL1, MYH9, MYO10, MYO1B, MYO1D, MYO1E, MYO1F, NALCN, NALF1, NAMPT, NAP1L1, NAV1, NAV2, NAV3, NCAM1, NCAM2, NCK2, NCOA2, NDRG1, NDUFAF6, NEBL, NEDD4L, NEDD9, NEGR1, NEK10, NELL1, NEURL1B, NFAM1, NFATC2, NFIA, NFIB, NFKBIZ, NHS, NHSL1, NHSL2, NID2, NKAIN1, NKD1, NLRC3, NLRP1, NOL4L, NOS1AP, NOTCH1, NOTCH3, NOVA1, NOX4, NPAS3, NPR3, NPY1R, NR2F1, NR2F2, NR4A1, NR4A2, NR4A3, NR5A2, NREP, NRG1, NRG3, NRIP1, NRN1, NRP1, NRXN1, NRXN3, NTM, NTN1, NTN4, NTRK2, NUAK1, NXNL2, NXPH1, OBP2B, OGFRL1, OLFML2B, OLR1, OPHN1, OPRM1, OSBPL10, OSBPL3, OSBPL8, P2RX5, PACRG, PALLD, PALM2AKAP2, PALMD, PAPLN, PAPSS2, PARD3, PARD6B, PARM1, PARP14, PARP8, PARP9, PARVA, PARVB, PATJ, PCDH17, PCDH18, PCDH7, PCED1B, PCMTD1, PCSK5, PCSK6, PDCD4, PDE10A, PDE1A, PDE3A, PDE4B, PDE4D, PDE4DIP, PDE5A, PDE7A, PDE8A, PDE8B, PDGFB, PDGFC, PDGFRB, PDK4, PDLIM1, PDLIM3, PDXK, PDZK1, PDZRN3, PDZRN4, PEAK1, PECAM1, PELI1, PER1, PER2, PER3, PEX5L, PFKFB3, PGR, PHF21B, PHLDB1, PHLDB2, PHYHIPL, PI15, PICALM, PID1, PIEZO2, PIK3C2G, PIK3CD, PIK3R1, PIK3R3, PIM3, PIP4K2A, PITPNB, PKP4, PLA2R1, PLAU, PLAUR, PLCB1, PLCG2, PLCL1, PLEKHA7, PLEKHO1, PLEKHS1, PLOD2, PLPP4, PLS3, PLVAP, PLXDC1, PLXDC2, PLXND1, PMEPA1, PNISR, PNN, PNRC2, POLR2J3, POSTN, POU2AF1, PPFIBP1, PPP1R13B, PPP3CA, PPP6R3, PRCP, PRDM1, PRDM6, PRICKLE1, PRKAG2, PRKCA, PRKCE, PRKCH, PRKD1, PRKG1, PRLR, PRMT2IP, PROM1, PRPF38B, PRR12, PRRC2C, PRRX1, PRSS23, PSME4, PTGDS, PTK2B, PTK7, PTMA, PTPN1, PTPN14, PTPRC, PTPRG, PTPRN2, PTPRT, PYHIN1, RAB11FIP1, RAB1A, RAB31, RAB3C, RABGEF1, RAI14, RALGAPA2, RALGPS2, RAMP3, RANBP2, RANBP3L, RAPGEF2, RARRES1, RASA3, RASA4, RASA4B, RASAL2, RASGEF1B, RASGRP3, RASSF3, RASSF4, RBM20, RBMS1, RBMS3, RBPJ, RBPMS, RCAN1, RCAN2, REL, REST, RETREG1, RFTN1, RFX2, RFX8, RGCC, RGL1, RGMB, RGS1, RGS16, RGS20, RGS3, RGS7, RIMS2, RIN2, RMND1, RND3, RNF115, RNF144B, RNF149, RNF152, RNF213, ROBO1, ROBO2, ROCK1, ROCK2, ROR2, RORA, RPL13A, RPL18, RPL3, RPLP1, RPS6KA2, RRBP1, RREB1, RSRC2, RUNX1, RUNX1T1, RUNX2, S100A6, SAMD12, SAMD4A, SAMD9, SAMD9L, SAMHD1, SARAF, SAT1, SBSPON, SCFD1, SCLT1, SCN2A, SCN3A, SCUBE2, SDC2, SEC14L1, SEMA3C, SEMA5B, SEMA6D, SERPINA3, SERPINA6, SERPINB9, SERPINE1, SERTAD2, SESN1, SESN3, SETX, SFMBT2, SFRP2, SGCD, SGCG, SGIP1, SGK1, SH2B3, SH2D3C, SH3BGRL2, SH3BP5, SH3KBP1, SH3PXD2B, SH3RF1, SH3RF3, SHANK2, SHOX2, SIRPG, SLA, SLAMF1, SLC11A1, SLC16A10, SLC16A6, SLC19A2, SLC1A3, SLC20A1, SLC22A15, SLC24A2, SLC24A3, SLC25A48, SLC2A3, SLC30A8, SLC39A6, SLC40A1, SLC44A2, SLC44A5, SLC4A8, SLC5A3, SLC6A1, SLC6A6, SLC8A1, SLC9A9, SLC9C1, SLCO3A1, SLFN12L, SLIT2, SMAP2, SMCHD1, SMOC1, SMOC2, SMYD3, SND1, SNED1, SNRK, SNTB1, SNTG2, SNX9, SOCS6, SORCS1, SOX4, SOX5, SP110, SP140, SPAG9, SPARC, SPARCL1, SPATS2, SPATS2L, SPECC1, SPIDR, SPNS2, SPON1, SPP1, SPRY1, SPSB1, SREBF2, SRGAP1, SRGAP2, SRGAP2B, SRGN, SRRM2, SSBP2, SSH2, ST3GAL1, ST3GAL2, ST3GAL6, ST6GAL1, ST6GAL2, ST6GALNAC3, ST6GALNAC5, ST8SIA6, STAB1, STAC2, STAMBPL1, STARD13, STAT1, STC2, STEAP4, STK17B, STK32B, STOM, SUGCT, SULF1, SULF2, SULT1C2, SUPT3H, SUSD3, SWAP70, SYNDIG1, SYNE2, SYT1, SYTL2, SYTL3, TACC1, TAGLN, TANC2, TBC1D16, TBC1D22A, TBC1D8, TBCD, TBCEL, TBX2, TCF4, TCF7L1, TCF7L2, TCIM, TEAD1, TFAP2B, TFF3, TFPI, TFRC, TGFB1, TGFB2, TGFBI, TGFBR2, TGFBR3, THBS1, THEMIS2, THRB, THSD4, THSD7B, THY1, TIA1, TIMP1, TIMP3, TIPARP, TIPE1, TLE1, TLR4, TM4SF18, TM4SF19, TMC5, TMCC3, TMEM132D, TMEM150C, TMEM178B, TMEM243, TMEM255B, TMEM26, TMEM45A, TMSB4X, TMTC1, TNC, TNFAIP2, TNFRSF19, TNFRSF21, TNFSF10, TNFSF11, TNS3, TNXB, TOP2A, TP53INP1, TPBG, TPD52, TPM1, TPM4, TPO, TPRG1, TPST1, TRA2A, TRANK1, TRAPPC9, TRIM8, TRIO, TRPS1, TSC22D3, TSHZ2, TSHZ3, TSPAN15, TTC28, TTC3, TTC6, TTN, TUBB6, TUBGCP2, TXNDC5, TXNIP, TYMP, UACA, UBC, UGCG, UNC5B, UNC5C, UPP1, UTP3, UTRN, VAC14, VCAN, VDR, VIM, VMP1, VOPP1, VPS37B, VRK2, VTCN1, VWA8, VWC2L, WEE1, WFDC2, WIPF1, WNK1, WWOX, WWTR1, XAF1, XRN1, XYLT1, YEATS2, ZBTB16, ZBTB20, ZBTB46, ZBTB7A, ZCCHC24, ZDHHC14, ZEB1, ZEB2, ZFAND5, ZFHX4, ZFP36, ZFP36L1, ZFP36L2, ZFPM2, ZFY, ZNF107, ZNF292, ZNF331, ZNF385B, ZNF385D, ZNF423, ZNF521, ZNF552, ZNF587, ZNF608, ZNF804A
